Paper: PMC8963332
Gene lists read by software from the paper's tables and supplementary files (Rummagene). Names were converted to human gene symbols, whatever the organism studied; row order is not kept.

Column: fonc-12-766016.nxml--Up-regulated
Caption: upregulation, whereas the expression of NASP (fold change B/A=13.43) showed the highest downregulated ( **Table 2**)  Deregulated mRNAs detected in PTC/HT(+) and PTC/HT(-)mRNAsNASPCYP4B1NMUSYT12CD22ZNF534ZCCHC16C1orf115SOWAHAKLK7
Genes (10): JCHAIN COL11A1 FCRL5 SLC6A14 SLAMF7 CXCL13 MZB1 GZMK GZMH CXCL10

Column: fonc-12-766016.nxml--Unnamed_2
Genes (10): KLK7 RTL4 SYT12 NMU CYP4B1 NASP SOWAHA CD22 ZNF534 C1orf115
